Paper: PMC12115276
Source: Rummagene, which extracts columns of genes from supplementary tables. Genes are given as human symbols even where the study used another organism, and not in the table's order.

Column: S0033291725000832sup001.xlsx-Table_S6-Unnamed_1
Genes (236): CYP2C19 PLCE1 CRHR1 SMTNL1 BTN2A1 MAN2A1 TMX2 INPP5A FGF4 C17orf58 ZC3H6 MAST1 DR1 ISL1 ARB2A OR5AK2 PIP5K1B TTC12 SC5D TMED5 FRA10AC1 LINGO1 SLC43A1 LSAMP SLC4A10 FGF3 ZIC1 CCDC18 ZDHHC5 KIAA0825 OR5B17 SUDS3 FBXL15 FGF19 WNT3 CYP2C18 ALKBH5 GADD45GIP1 BCO2 VRK2 NEURL1B P2RX3 STX19 RTN4 MED19 CNTF STON1 CTNND1 L3HYPDH NPM1 KPNA2 LTO1 ZBTB16 NSUN3 MCCD1 ALPL LGI1 LPXN EML6 NFIX SLF1 ELOVL3 TRIM8 GTF2A1L DPP4 ARL13B FIP1L1 STK32C EPHA3 FANCL MLLT10 DHPS TBC1D5 WNT4 PTH SLC71A2 DAAM1 CTTNBP2 ELAVL2 CSE1L FBXW10 KCNH7 ANO1 ASXL3 TRPC6 RTN1 MSH2 MFAP4 SERPING1 TAFA4 USP46 SPRN DDX39B GPR63 GBE1 CELA3B TOMM20L SMIM13 OXNAD1 SLC68A1 OR9Q1 GLYATL2 FAR1 BCAR3 NOC3L LDB1 POU5F2 PSD GLYATL1 GRAP PHF2 G3BP1 TMPRSS5 FHL5 CLHC1 PPRC1 NKX6-2 ANKRD7 PLET1 BTBD18 CADM2 ACTR1A STX10 PPP1R21 STON1-GTF2A1L CFTR HELLS PAX8 ZFP91 LSM8 STH SCFD1 LNX1 ZNF484 STK10 G2E3 RTBDN IL1RN MSH6 FAM111A FOXN2 CHIC2 CUEDC2 SELENOH NINJ1 FOXG1 YJU2B PRDM13 ZIC4 ADTRP MTIF2 CNOT12 MMAB APOE NOLC1 TIMM10 PSD4 MTG1 MXRA7 UFL1 SSRP1 HIVEP1 ORC4 KNDC1 MVK UBTD2 PRKD1 PROS1 RFX4 DACT1 NR2F1 KCTD10 GCAT SYCE2 APLNR GCLM LRRC27 DTX4 CELA3A IER2 TBR1 FBXO11 MAPT DMRT3 RNF112 BPTF BMAL1 EDN1 IRAG1 SORL1 BCL11A B9D1 CYP2C8 FGF18 DGKB PSMD12 SGCZ PHACTR1 SOX5 ANKRD54 KANSL1 GRIK2 PARVA FADD USP48 CLP1 FBXL17 TBC1D12 BORCS7 GLRA1 PATL1 GRAPL DRD2 FNBP1L ACVR2A BTN3A2 GSX2 ASCC3 ARL3 DHFR2 ZNF791 C1QC PSMD14 AMPD3 HLA-B ATOX1 SFXN2 FAM222A DPH3 HSPG2 SUFU UBE3B NT5C2 SCFD2 SIM1 FUT9

Column: S0033291725000832sup001.xlsx-Table_S6-Unnamed_2
Genes (237): CUEDC2 SLC71A2 GSX2 CRHR1 CFTR DRD2 HLA-B CTNND1 GRAP MLLT10 ALKBH5 USP48 ZIC1 ELOVL3 DPP4 RFX4 KIAA0825 MTIF2 SCFD1 B9D1 MFAP4 TAFA4 ASCC3 FNBP1L KANSL1 FBXW10 WNT4 FGF19 NINJ1 PSMD14 MTG1 ZIC4 FGF4 ZFP91 TIMM10 SOX5 APOE FIP1L1 CTTNBP2 KNDC1 G3BP1 ISL1 PTH INPP5A KCTD10 ADTRP FOXN2 PLET1 ARL3 ATOX1 FAR1 LTO1 SSRP1 PHF2 SFXN2 MCCD1 CELA3A ANKRD54 GRAPL GLYATL2 MSH2 FGF3 NOLC1 TMX2 SUDS3 AMPD3 ACTR1A BTBD18 DHPS BTN2A1 TBR1 IRAG1 NEURL1B TBC1D12 L3HYPDH PROS1 WNT3 PLCE1 BMAL1 NAA38 NR2F1 EDN1 LPXN GRIK2 STH SLC68A1 EPHA3 ACVR2A GLYATL1 NKX6-2 PPP1R21 SLC4A10 OR5B17 UBE3B NT5C2 C17orf58 FAM111A GBE1 IL1RN PSD MMAB TMPRSS5 STK32C LINGO1 LNX1 CNTF TMED5 OXNAD1 FBXO11 BCAR3 TTC12 IER2 SIM1 ARL13B DHFR2 TOMM20L TBC1D5 MAN2A1 SMIM13 GADD45GIP1 GTF2A1L EML6 ELAVL2 PARVA PPP4R3B KCNH7 LGI1 FADD CLP1 YJU2B LRRC27 MAST1 STON1 SCFD2 FGF18 UFL1 DAAM1 CNOT12 SMTNL1 GCLM BTN3A2 ZDHHC5 ZC3H6 POU5F2 RTBDN CYP2C18 ZNF791 P2RX3 C1QC PHACTR1 SC5D CHIC2 TRIM8 KPNA2 SYCE2 CYP2C19 LSAMP NPM1 HSPG2 CELA3B SGCZ ZNF484 GPR63 BORCS7 PSD4 LDB1 FBXL15 SLC43A1 STON1-GTF2A1L SERPING1 ASXL3 SELENOH DACT1 BPTF ORC4 NSUN3 FUT9 CSE1L HELLS UBTD2 STK10 CADM2 MED19 MVK ANO1 GLRA1 PATL1 PSMD12 ZBTB16 DGKB RTN4 STX19 ANKRD7 PAX8 MSH6 BCO2 SORL1 GCAT FAM222A CLHC1 DMRT3 RNF112 TRPC6 ARB2A G2E3 DTX4 DPH3 DDX39B OR9Q1 OR5AK2 PRKD1 VRK2 PPRC1 FBXL17 ALPL FHL5 SLF1 DR1 APLNR SPRN FANCL CYP2C8 CCDC18 SUFU HIVEP1 PIP5K1B BCL11A MXRA7 USP46 NOC3L NFIX MAPT RTN1 FRA10AC1 FOXG1 PRDM13 STX10

Column: S0033291725000832sup001.xlsx-Table_S7-Unnamed_13
Genes (136): BTN3A2 CADM2 SMTNL1 TBC1D12 CSE1L LRRC27 FNBP1L DMRT3 DRD2 GTF2A1L ZFP91 GLYATL1 GCLM ZDHHC5 ATOX1 STX10 KANSL1 NOLC1 MAPT IER2 FAM222A FBXL17 EPHA3 ZNF484 STON1-GTF2A1L STON1 HLA-B CYP2C8 UFL1 VRK2 YJU2B SPRN HSPG2 DDX39B SCFD1 TTC12 ARL3 MSH2 SLC43A1 SFXN2 RFX4 ACVR2A MTIF2 SERPING1 TRIM8 APLNR DGKB TBC1D5 G2E3 FAM111A NINJ1 BPTF MSH6 EML6 L3HYPDH G3BP1 SUFU GRIK2 STH SUDS3 ANO1 CRHR1 KIAA0825 NOC3L KPNA2 GPR63 MVK HIVEP1 GLRA1 ZIC4 IRAG1 ZIC1 ALPL CLHC1 LPXN MMAB ARL13B MXRA7 B9D1 FADD KNDC1 CUEDC2 ANKRD7 DPH3 DHPS ALKBH5 SGCZ CYP2C18 PROS1 GBE1 DR1 ORC4 MTG1 NSUN3 SC5D CYP2C19 GCAT FHL5 ANKRD54 FGF19 FGF3 WNT3 C17orf58 PHACTR1 CFTR ARB2A STK10 CCDC18 CTNND1 GRAPL UBE3B BCAR3 ASCC3 BTN2A1 MED19 FRA10AC1 PPP1R21 ACTR1A UBTD2 DAAM1 GSX2 BCO2 STK32C HELLS ELAVL2 PLCE1 NT5C2 LINGO1 CTTNBP2 INPP5A FAR1 TIMM10 AMPD3 TMED5 ADTRP FOXN2

Column: S0033291725000832sup001.xlsx-Table_S11-Prioritised_Gene_List
Genes (42): SYBU CCDC78 BEGAIN AIF1 EMB MDGA1 OR2H2 PENK CBFA2T3 NOTCH4 TUBA4A LST1 ELAVL2 ZFP57 DRD2 TM6SF2 CTNND1 ANKK1 FRAT1 B3GALT1 CRABP1 AMZ1 LINGO1 PPM1L LRRC57 MIXL1 CCDC182 KPNA2 SYCE1L OR9Q2 KLHL29 MYLK2 LRRTM2 LMTK1 PRSS55 ZIC1 CPED1 COX4I2 YJEFN3 FCGRT COX7A2L FGD6

Column: S0033291725000832sup001.xlsx-Table_S11-Unnamed_15
Genes (43): FRAT1 LINGO1 ANKK1 FCGRT EMB MDGA1 OR2H2 SYCE1L LRRTM2 H2BC4 TUBA4A ZFP57 AIF1 ELAVL2 CBFA2T3 YJEFN3 ZIC1 MYLK2 NOTCH4 FGD6 SYBU MIXL1 COX4I2 LMTK1 DRD2 CCDC182 LRRC57 KLHL29 CRABP1 PPM1L BEGAIN CCDC78 B3GALT1 CPED1 KPNA2 CTNND1 PENK PRSS55 TM6SF2 OR9Q2 COX7A2L LST1 AMZ1
